Paper: PMC9280686
Gene lists read by software from the paper's tables and supplementary files (Rummagene). Names were converted to human gene symbols, whatever the organism studied; row order is not kept.

Column: fvets-09-909039.nxml--Unnamed_2
Caption: We noted the genes associated with group-specific CNVRs and discovered 35 known genes (**Table 1**)  Annotated genes in group-Specific CNVRs of LW, MZ, and SH pigsZC3HAV1LPPIP5K2CDH4UNC5DFANCMPLEKHM3DNAH11PRKD1CCNT2MAOBANOS1ZSCAN5AZSCAN5BZSCAN5CKLEEA1TBC1D14GPAT3AUTS2GDPD1TTLL11GSTM4EFHC2ABCC4CACNB2NAMPTKCNIP4ABCG2NLGN4XNLGN4YSERPINB3SERPINB4CELF2IGLON5ABL2
Genes (35): GDPD1, EEA1, PLEKHM3, MAOB, PPIP5K2, NLGN4X, PRKD1, CACNB2, IGLON5, AUTS2, SERPINB4, CCNT2, EFHC2, ZSCAN5B, ZSCAN5C, ANOS1, FANCM, ABL2, GPAT3, ABCC4, ZSCAN5A, CDH4, DNAH11, GSTM4, CELF2, TTLL11, UNC5D, KL, TBC1D14, NAMPT, ZC3HAV1L, NLGN4Y, KCNIP4, ABCG2, SERPINB3
